Gene lists read by software from the paper's tables and supplementary files (Rummagene). Names were converted to human gene symbols, whatever the organism studied; row order is not kept.

Genes (17): MMP9, MMP19, MMP25, MMP28, MMP3, MMP20, MMP1, MMP13, MMP17, MMP12, MMP26, MMP10, MMP8, MMP11, MMP7, MMP16, MMP14
Column: Table_2.docx-0-Gene
Caption: Click here for additional data file

Genes (15): IL2, IL5, VEGFA, CCL5, IL6, TNF, IL1RN, IL4, IL15, IL10, IL17A, IL13, IL9, IL7, CXCL10
Column: Table_1.docx-0-Cytokine_I
Caption: Click here for additional data file

Genes (11): CXCL9, CXCL1, LIF, CCL7, HGF, KITLG, TNFSF10, MIF, IL3, CCL27, IL18
Column: Table_1.docx-0-Cytokine_II
Caption: Click here for additional data file

Genes (33): FANCI, PCLAF, APOBEC3B, DLGAP5, PLK1, EDA2R, NRCAM, OR51B6, TRIP13, HPS1, PTGER2, BUB1, CCNA2, DTL, NCAPH, KIF11, BAX, PRC1, PBK, CCNB2, NCAPG, SOCS2, TYMS, KIF20A, H1-5, TICRR, NUSAP1, TPX2, DDB2, BUB1B, H3C2, GINS2, MB21D2
Column: Table_4.docx-0-Gene
Caption: Click here for additional data file

Genes (48): S1PR1, NAP1L2, MORC4, CD28, LRRC39, BIRC3, CXCR6, SH2D1A, GPR174, TC2N, GBP4, HLA-DPB1, NUP43, BTN3A1, IL7R, ICOS, CAMK2D, CPED1, ITK, S100A12, P2RY10, BTN3A3, DOCK10, UTRN, LCK, ARL4C, FLT3, GPR183, IL1R2, ETS1, CNOT6L, CD47, CD2, STAT4, MCEMP1, BTN3A2, TPST1, LPAR6, ARHGAP5, LBH, TRAT1, KLF12, HLA-DPA1, CD96, LARP4, SLAMF7, PLBD1, HP
Column: Table_3.docx-0-Gene
Caption: Click here for additional data file

Paper: PMC5797737
